Gene lists read by software from the paper's tables and supplementary files (Rummagene). Names were converted to human gene symbols, whatever the organism studied; row order is not kept.

Genes (2011): A2ML1, AACS, AARS2, ABCA12, ABCA2, ABCG2, ABHD11, ABHD4, ABL2, ABLIM2, ABLIM3, ABTB2, ACAA2, ACAD11, ACADM, ACAT1, ACAT2, ACBD4, ACCS, ACD, ACER3, ACKR3, ACLY, ACOT11, ACOT8, ACOX3, ACP2, ACP7, ACSL4, ACSS2, ACTR1B, ACVR2B, ACY1, ADAMTS15, ADAMTS19, ADAMTS6, ADAMTS9, ADAP1, ADCY1, ADGRA2, ADGRE2, ADGRG1, ADGRG6, ADISSP, ADM, ADM2, ADORA2B, ADSS2, AGAP4, AGAP6, AGAP9, AGPAT5, AGR2, AGRN, AHR, AIFM3, AJAP1, AKAP17A, AKAP8L, ALDH1B1, ALDH4A1, ALDH5A1, ALDH7A1, ALG10B, ALS2CL, ALX3, AMACR, AMT, ANGPTL4, ANK2, ANKRD23, ANKRD33B, ANKRD65, ANKS6, ANLN, ANO1, ANP32E, ANPEP, ANXA6, ANXA8, ANXA8L1, AOC2, AOPEP, AOX1, AP1S1, APC2, APCDD1, APCDD1L, APLN, APOBEC3G, APOL2, APOL6, APOLD1, APOO, ARF5, ARFIP2, ARHGAP11A, ARHGAP11B, ARHGAP18, ARHGAP19, ARHGAP25, ARHGAP32, ARHGDIB, ARHGEF19, ARHGEF2, ARHGEF25, ARHGEF37, ARID3B, ARK2C, ARL3, ARL4C, ARL5A, ARL6IP6, ARPC4-TTLL3, ARRB1, ARRDC4, ARSJ, ARV1, ASAP2, ASF1B, ASH2L, ASMTL, ASNS, ASPH, ASPM, ASS1, ATAD2, ATAD3C, ATAD5, ATF3, ATG10, ATG16L2, ATG2A, ATG4C, ATOSA, ATOX1, ATP23, ATP2A1, ATP2B4, ATP2C2, ATP5F1D, ATP5MC1, ATP6V0A2, ATPAF2, ATRIP, AURKA, AURKB, AVPI1, B3GALT4, B3GALT6, B3GLCT, B4GALNT2, B4GALT6, B9D1, BAIAP3, BAMBI, BARD1, BBC3, BBIP1, BCAP29, BCKDHA, BCL2L11, BCL3, BCR, BDKRB2, BEX2, BHLHE41, BICDL2, BIRC3, BIRC5, BLACAT1, BLM, BMP6, BNIPL, BOLA3, BRCA1, BRCA2, BRI3BP, BRIP1, BRWD1, BST2, BTBD19, BTBD2, BTG1, BTG2, BTN2A2, BUB1, BUB1B, BZW2, C11orf24, C11orf52, C12orf75, C12orf76, C14orf119, C15orf62, C18orf54, C1R, C1S, C1orf115, C1orf216, C1orf74, C20orf204, C21orf58, C2CD2, C4orf46, C5, C5orf34, C6orf132, CA2, CACNA2D1, CACYBP, CALB1, CALM3, CALML3, CALML5, CALR, CAMKK1, CAPN2, CAPN3, CAPNS1, CAPS, CARNMT1, CASZ1, CAV1, CAV2, CAVIN1, CBLB, CBR3, CBX4, CBX5, CCBE1, CCDC122, CCDC136, CCDC146, CCDC150, CCDC152, CCDC171, CCDC18, CCDC25, CCDC8, CCDC88A, CCM2, CCN1, CCN2, CCNA2, CCNB1, CCNB2, CCND3, CCNE2, CCNF, CCNJL, CD101, CD163L1, CD274, CD320, CD47, CD55, CD83, CDA, CDADC1, CDC20, CDC25A, CDC25C, CDC42EP2, CDC45, CDC6, CDC7, CDCA2, CDCA3, CDCA4, CDCA5, CDCA7, CDCA7L, CDCA8, CDH11, CDK1, CDK2, CDKN1A, CDKN1C, CDKN2A, CDKN2B, CDKN3, CDSN, CDT1, CEACAM19, CEBPA, CEL, CEMIP, CEMP1, CENPA, CENPE, CENPF, CENPH, CENPI, CENPK, CENPL, CENPM, CENPN, CENPO, CENPP, CENPQ, CENPU, CENPW, CEP128, CEP55, CEP78, CES3, CFAP20DC, CFAP418, CFH, CGN, CHAC1, CHAD, CHAF1A, CHAF1B, CHEK1, CHEK2, CHPT1, CHRNA5, CHRNB2, CHST6, CHST7, CHTF18, CIART, CIB2, CIMAP3, CIP2A, CIT, CITED4, CKAP2L, CKAP4, CKB, CKLF, CKS1B, CKS2, CLCA2, CLCN4, CLDN1, CLDN15, CLDN23, CLDN4, CLDN7, CLEC11A, CLIP2, CLK1, CLMB, CLN5, CLN6, CLPTM1L, CLSPN, CLXN, CMC2, CMKLR2, CMTM3, CNDP2, CNN3, CNPY4, CNTF, CNTN1, CNTNAP1, CNTRL, COL12A1, COL13A1, COL18A1, COL1A1, COL4A2, COL4A4, COL5A2, COL6A1, COL8A1, COL9A2, COQ8A, CORO1A, CORO2A, COTL1, COX14, COX19, COX6B2, COXFA4L2, CPA6, CPAP, CPE, CPEB3, CPNE2, CPT1B, CRABP2, CRACR2B, CRAT, CRBN, CRCT1, CREB5, CREBRF, CREG2, CRELD2, CRISPLD2, CRYAB, CSAD, CSE1L, CSF3, CSMD3, CST3, CSTB, CTAGE1, CTAGE15, CTH, CTNNAL1, CTPS1, CTSD, CTSH, CUL7, CUTC, CXCL1, CXCL16, CXCL3, CXXC5, CXorf38, CYB5R5, CYFIP2, CYGB, CYP1A1, CYP1B1, CYP24A1, CYP26B1, CYP27A1, CYP27B1, CYP27C1, CYP2S1, CYP2U1, CYP3A5, CYP4F11, CYP4V2, CYP51A1, CYSRT1, DAP, DAPK1, DBF4, DBF4B, DBNDD1, DBNL, DBP, DCAKD, DCBLD2, DCN, DCTN1, DDAH2, DDIAS, DDIT3, DDT, DDX39A, DEFB1, DENND2C, DENND5A, DENND6B, DEPDC1, DEPDC1B, DEPP1, DESI1, DET1, DGKQ, DHCR24, DHCR7, DHFR, DHRS3, DIAPH3, DISP1, DKK3, DLC1, DLGAP5, DLK2, DLX3, DMAC2L, DMPK, DMTN, DNA2, DNAAF19, DNAH17, DNAH5, DNAJB2, DNAJB9, DNAJC4, DNAJC7, DNAJC9, DNASE1, DNHD1, DNM1L, DOCK11, DOCK4, DOCK5, DOCK8, DOK1, DPF1, DPF3, DPYD, DPYSL3, DQX1, DRAM1, DSC2, DSCC1, DSG1, DSG3, DSN1, DTL, DTNB, DTX3, DTYMK, DUSP10, DUSP4, DUSP6, DUSP8, DYNLT2B, DYRK1B, E2F1, E2F5, E2F8, EBP, ECI2, ECM2, ECT2, EEF1B2, EEF2K, EEF2KMT, EEIG1, EFEMP1, EFHD2, EFNA1, EGFR, EHD4, EID2B, EIF2B3, ELAVL2, ELOVL5, ELOVL6, ELP6, EMB, EMC9, EME1, EML2, EMP3, ENC1, ENDOG, ENGASE, ENO2, ENO3, ENPP5, ENTREP1, EPGN, EPHA1, EPHB3, EPPK1, EPS8, ERBB3, ERCC1, ERCC2, ERCC6L, ERG28, ERN1, ERO1B, ESCO2, ESM1, ESPL1, ESPN, ESYT3, ETFB, ETS1, ETS2, ETV1, EVI5, EVL, EXO1, EXTL2, EZH1, EZH2, F3, F8, FAAH2, FADS2, FAM111B, FAM167A, FAM180A, FAM193B, FAM20A, FAM216A, FAM43A, FANCA, FANCB, FANCD2, FANCE, FANCG, FANCI, FASN, FAT3, FBLN1, FBLN2, FBN2, FBXL16, FBXL20, FBXO32, FBXO4, FBXO44, FBXO5, FBXW5, FCGRT, FCRLA, FDFT1, FDPS, FDXACB1, FEN1, FEZ1, FEZ2, FGF2, FGF5, FGFBP1, FGFR1, FGFR4, FHDC1, FIBP, FIRRM, FITM2, FJX1, FKBP5, FLCN, FLNC, FNIP1, FOLR3, FOSL2, FOXM1, FOXP1, FOXP2, FPGS, FRAT1, FRAT2, FRMD5, FSAF1, FST, FTH1, FTL, FUT3, FZD10, FZD8, G0S2, G2E3, G6PC3, GAB2, GABARAPL1, GABBR1, GAL, GALNT14, GALNT18, GANAB, GARIN1A, GAS2L1, GAS2L3, GAS6, GBP1, GCHFR, GCNT2, GCSH, GDA, GDF11, GDNF, GEM, GEN1, GFPT1, GGA3, GGH, GHDC, GINS1, GINS2, GINS3, GINS4, GIPR, GJA1, GJB2, GJC1, GLB1L3, GLI4, GLIPR2, GLRB, GLUL, GMIP, GMNN, GMPPB, GNA15, GNAI2, GNAL, GNB1L, GNG11, GNG2, GNPAT, GOLGA7B, GOLGA8A, GOLGA8B, GOLIM4, GON7, GP1BA, GPAA1, GPAT3, GPHRB, GPNMB, GPR153, GPR155, GPR37, GPR63, GPRC5A, GPRC5C, GPSM2, GRB7, GRHL1, GRHL3, GRHPR, GRIN3A, GRK5, GSDMB, GSDMD, GSE1, GSTA4, GSTCD, GSTM2, GTPBP2, GTSE1, GUCA1B, GULP1, GYS1, H1-0, H1-1, H1-2, H1-3, H1-4, H1-5, H2AC11, H2AC12, H2AC13, H2AC14, H2AC15, H2AC16, H2AC17, H2AC18, H2AC19, H2AC20, H2AC21, H2AC4, H2AC6, H2AC7, H2AC8, H2AX, H2AZ1, H2BC11, H2BC12, H2BC13, H2BC14, H2BC15, H2BC17, H2BC18, H2BC21, H2BC3, H2BC5, H2BC9, H3C1, H3C10, H3C11, H3C12, H3C13, H3C14, H3C15, H3C2, H3C3, H3C4, H3C6, H3C7, H3C8, H4C1, H4C11, H4C12, H4C13, H4C14, H4C15, H4C2, H4C3, H4C4, H4C5, H4C6, H4C8, H4C9, H6PD, HACD1, HACL1, HADH, HAP1, HAS3, HASPIN, HAT1, HAUS5, HAUS7, HAUS8, HBP1, HCAR2, HCFC1R1, HDAC1, HDAC10, HDAC5, HDAC9, HEATR3, HECTD2, HECTD4, HECW2, HELLS, HEPHL1, HERPUD1, HIVEP1, HJURP, HLA-G, HMG20B, HMGB1, HMGB2, HMGB3, HMGCR, HMGCS1, HMGN2, HMMR, HMOX1, HNRNPA1, HNRNPA1L2, HNRNPD, HNRNPK, HOMEZ, HPCAL1, HPRT1, HR, HRNR, HROB, HS3ST2, HS3ST3B1, HSD17B14, HSD17B2, HSD17B4, HSD17B7, HSDL2, HSF4, HSP90B1, HSPA13, HSPB1, HTR1B, HTR7, HYI, ICA1, ICAM1, ID2, IDI1, IDNK, IDUA, IFI27L1, IFI44L, IFIT2, IFRD2, IFT122, IFT172, IFT25, IFT88, IGFBP2, IGFBP3, IL10RB, IL13RA2, IL15, IL16, IL17RE, IL18BP, IL1R2, IL1RAP, IL1RN, IL32, IL33, IL33R, IL36RN, IMPACT, INA, INAFM2, INAVA, INCENP, INKA1, INO80C, INPP5A, INPP5D, INPP5J, INSR, INSYN2B, IPO8, IQANK1, IQCH, IQGAP3, IRAK4, IRF1, IRF5, IRF6, IRF7, IRS1, IRS2, ISL1, ISM1, ISOC2, ITGA1, ITGA4, ITGB1, ITGB3BP, IVL, IVNS1ABP, JAG2, JAGN1, JMY, JPH2, JUNB, KANK4, KATNAL1, KCND1, KCNG1, KCNJ14, KCNQ5, KCTD12, KCTD17, KDM3A, KDM6B, KDM7A, KIAA0040, KICS2, KIF11, KIF14, KIF15, KIF18A, KIF18B, KIF20A, KIF20B, KIF23, KIF24, KIF26A, KIF2C, KIF4A, KIF4B, KIF9, KIFC1, KIRREL1, KLF4, KLF9, KLHDC8B, KLHL13, KLHL24, KLK10, KLK11, KLK5, KLK6, KLK7, KLK8, KLK9, KLLN, KLRG2, KMO, KMT5C, KNL1, KNTC1, KPNA2, KRABD1, KRABD2, KREMEN1, KRT13, KRT15, KRT16, KRT17, KRT33B, KRT34, KRT4, KRT6B, KRT6C, KRT75, KRT80, KRTDAP, KYAT1, KYNU, LAMA1, LAMB1, LAMP3, LAMTOR2, LARGE2, LARP6, LAT, LBH, LCMT2, LCN2, LDAH, LDLR, LEMD1, LETM2, LFNG, LGALS1, LGALS7, LGALS7B, LGR4, LGR6, LHFPL6, LIG1, LIMCH1, LIME1, LMNB1, LMNB2, LMO4, LMO7, LMX1B, LNP1, LOC389831, LOC728392, LOXL2, LPAR1, LPCAT3, LPIN1, LPXN, LRAT, LRATD1, LRIG1, LRP8, LRR1, LRRC20, LRRC37B, LRRC40, LRRC8B, LRRC8C, LRRCC1, LRRK2, LSS, LURAP1, LURAP1L, LY6D, LY6K, LYAR, LYPD5, LYPD6, MAB21L2, MAD2L1, MAF, MAGI2, MAGOHB, MAL, MAMDC4, MAML3, MAN1A1, MAN2B2, MANEAL, MANF, MAP1LC3A, MAP2, MAP3K7, MAP3K7CL, MAP3K8, MAPK15, MAPK8IP1, MAPK8IP3, MAPK9, MASP2, MASTL, MATN3, MBD3, MC1R, MCAM, MCCC1, MCHR1, MCM10, MCM2, MCM3, MCM4, MCM5, MCM6, MCM7, MCM8, MCOLN3, MCTP1, MDFI, MECOM, MECR, MEGF11, MEGF6, MELK, MEN1, METRNL, METTL25B, MEX3A, MEX3B, MFAP5, MFGE8, MFNG, MGAT4A, MIA2, MINAR1, MIS18A, MIS18BP1, MKI67, MLH1, MLLT11, MMAB, MMD, MMP1, MMP10, MMP17, MMP24, MMP25, MMP3, MMP9, MMRN2, MMS22L, MND1, MNMIP1, MNS1, MNT, MOCS2, MOK, MOXD1, MPI, MPLKIP, MPND, MPV17L2, MRPL16, MRPL20, MRPL33, MRPS27, MSANTD3-TMEFF1, MSH2, MSMO1, MSRB3, MST1, MSTO1, MT1E, MT2A, MTFR2, MTHFD1, MTMR1, MTR, MTSS1, MTUS1, MUC19, MVD, MXD1, MXRA8, MYBL1, MYBL2, MYCBPAP, MYEF2, MYH10, MYH15, MYH3, MYL12A, MYL9, MYO18A, MYO19, MYO1C, MYO5B, MYO5C, MYO9B, MYORG, MYRF, NAALAD2, NACAD, NAGLU, NAP1L5, NAPA, NAPRT, NASP, NAT14, NBPF10, NCAPD2, NCAPD3, NCAPG, NCAPG2, NCAPH, NCBP1, NCBP3, NCEH1, NCF2, NCOA7, NCS1, NDC1, NDC80, NDN, NDRG1, NDRG2, NDRG4, NDUFA7, NDUFAF3, NDUFAF4, NDUFC2-KCTD14, NEBL, NECTIN3, NECTIN4, NEDD9, NEFH, NEFL, NEIL1, NEIL3, NEK2, NEK6, NEMP2, NETO1, NEURL1, NEXN, NF2, NGFR, NID1, NIPAL2, NIPAL4, NKAPL, NLN, NLRC5, NLRP10, NMB, NME1, NME7, NMNAT1, NMRK1, NOD2, NOG, NOP16, NOS1, NOTCH1, NOTCH3, NPDC1, NPHP3, NPIPA1, NPIPA2, NPIPB15, NPM2, NPNT, NQO2, NR1D1, NR1D2, NR4A1, NRARP, NRG1, NRIP2, NRK, NRM, NRP2, NSD2, NSDHL, NSUN7, NT5C, NT5DC2, NT5E, NTAQ1, NUCB1, NUCB2, NUCKS1, NUDT1, NUDT11, NUDT15, NUDT18, NUDT22, NUDT4, NUDT7, NUF2, NUP62CL, NUPR1, NUSAP1, NUTM2D, NUTM2G, NXN, OAS2, OAS3, OCLN, ODC1, ODF2, OGDHL, OGG1, OIP5, ORC1, ORC6, OSBP2, OSBPL5, OSCP1, OSGIN1, OTUD1, OVOL1, OXCT1, P2RX5, P2RY2, P4HB, PACS1, PADI1, PADI2, PADI3, PAFAH1B3, PAG1, PAICS, PALM2AKAP2, PALMD, PANK1, PAPPA2, PAQR6, PAQR8, PARD3B, PARP1, PARP12, PARPBP, PBK, PBLD, PBX1, PC, PCDH1, PCDH7, PCDHAC1, PCDHGB7, PCED1B, PCLAF, PCLO, PCNA, PCOLCE, PCSK4, PCSK7, PCSK9, PCYOX1L, PCYT2, PDAP1, PDE1C, PDE4D, PDE8A, PDE9A, PDF, PDIA3, PDIA4, PDIA6, PDLIM4, PDSS1, PEG10, PEG3, PER1, PER2, PEX10, PEX11A, PEX11G, PFKFB4, PFKP, PFN2, PGAP1, PGLS, PHF19, PHF24, PHLDA2, PHLDA3, PHLPP1, PHPT1, PHYHIP, PI3, PIF1, PIGC, PIK3IP1, PIM1, PIM3, PIMREG, PKD1, PKD2, PKIA, PKIB, PKIG, PKMYT1, PKN1, PLA2G4A, PLA2G4B, PLA2G4F, PLA2G6, PLA2G7, PLAT, PLBD1, PLCB3, PLEK2, PLEKHA4, PLEKHG1, PLEKHG6, PLEKHO1, PLIN4, PLK1, PLK4, PLLP, PLTP, PMEL, PMF1-BGLAP, PMM2, PNLIPRP3, PNMA6A, PNPLA2, PNPLA3, PNPLA4, PNPO, PNRC1, POC1A, PODXL, PODXL2, POGLUT1, POGLUT3, POLA1, POLA2, POLD1, POLE2, POLE4, POLQ, POLR2I, POLR3G, POLR3K, POP1, POU2F2, PPA2, PPAT, PPIB, PPM1L, PPP1R15A, PRAF2, PRC1, PRDM1, PRDM11, PRDM8, PREP, PREX1, PRIM1, PRKACB, PRMT1, PROCR, PRODH, PROS1, PROX1, PRPF3, PRPS1, PRR11, PRR15, PRR22, PRR5L, PRR7, PRSS22, PRSS8, PSIP1, PSMC3IP, PSMG4, PSORS1C1, PSRC1, PTAFR, PTCHD4, PTGER4, PTGES, PTGS1, PTHLH, PTMA, PTPRB, PTPRF, PTPRZ1, PTRH1, PTTG1, PXMP2, PYCR3, PYGL, QPCTL, QPRT, QRICH2, RAB11FIP1, RAB15, RAB17, RAB3B, RAB6B, RABL2A, RAC3, RACGAP1, RAD51, RAD51AP1, RAD51C, RAD54B, RAD54L, RADX, RAET1G, RALGPS1, RANBP1, RAP1GAP, RARA, RASSF5, RBFA, RBL1, RBMX, RBP5, RCC1, RECQL4, RESF1, RFC2, RFC3, RFC5, RFLNB, RFT1, RFX2, RFXANK, RGMB, RGS10, RGS20, RHBDL1, RHCG, RHPN1, RIDA, RIMS2, RIN1, RIPOR3, RITA1, RMDN1, RMI2, RNASE7, RNASEH2A, RNASEH2B, RNF128, RNF168, RNF44, RNF5, ROGDI, RORA, RPA3, RPGRIP1L, RPL22L1, RPL39L, RPP25, RPS6KL1, RRAD, RRAGC, RRM1, RRM2, RSAD2, RTL1, RUMY2, RUMY3, RUNDC3A, RUVBL1, S100A3, S100A8, S100A9, S1PR1, S1PR3, S1PR5, SACK1D, SALL4, SAMD12, SAMD3, SAMD5, SANBR, SBSN, SCAMP5, SCAND3, SCARA3, SCARB1, SCART1, SCD, SCEL, SCMH1, SCML1, SCN8A, SCNN1A, SDC1, SDF2L1, SDHAF3, SDHAF4, SDK2, SDSL, SEC24D, SEC31B, SEMA3B, SEMA3D, SEMA4D, SEMA5A, SEMA6C, SERPINB13, SERPINB2, SERPINB3, SERPINB9, SESN2, SETBP1, SETD1B, SETMAR, SEZ6L2, SFXN2, SGCB, SGCE, SGO1, SGO2, SH2B3, SH2D5, SH3TC1, SHANK2, SHC2, SHCBP1, SHISA4, SHMT1, SHPK, SIPA1L2, SIRT5, SKA1, SKA2, SKA3, SKP2, SLAMF7, SLC10A2, SLC12A2, SLC16A14, SLC16A3, SLC16A7, SLC16A9, SLC19A1, SLC20A1, SLC22A3, SLC25A10, SLC25A20, SLC26A1, SLC26A11, SLC26A2, SLC26A4, SLC26A6, SLC27A6, SLC28A3, SLC29A1, SLC29A2, SLC29A4, SLC2A11, SLC2A12, SLC2A4RG, SLC2A6, SLC35A4, SLC35B3, SLC35D4, SLC38A10, SLC38A12, SLC43A3, SLC46A3, SLC4A7, SLC66A1, SLC6A14, SLC6A6, SLC6A9, SLC8A1, SLCO4A1, SLF1, SLFN13, SLPI, SLX4IP, SMAD7, SMARCA1, SMC1A, SMC2, SMC4, SMIM10L2A, SMIM19, SMPD3, SMTN, SMURF2, SMYD2, SNCA, SNRNP25, SNRPA, SNRPD1, SNX22, SOD2, SORL1, SORT1, SOWAHB, SOX11, SP110, SPA17, SPACA9, SPAG5, SPARC, SPATA33, SPATS2, SPC24, SPDL1, SPDYE5, SPIDR, SPINK5, SPIRE2, SPMIP4, SPNS2, SPRR1A, SPRR1B, SPRR2A, SPRR2D, SPRR3, SPRY1, SPTBN5, SQLE, SQSTM1, SRR, SRRM3, SRSF2, SRSF7, SSBP4, SSH1, ST3GAL2, ST3GAL5, ST6GALNAC2, ST6GALNAC4, ST8SIA4, STAMBPL1, STARD4, STARD5, STAT5A, STAT6, STC2, STIL, STK32B, STKLD1, STMN1, STOX2, STX2, STYK1, SULF1, SULT1A3, SULT1A4, SULT2B1, SUPT16H, SUV39H1, SUV39H2, SYDE1, SYNE1, SYNE4, SYNJ2, SYNM, SYNPO2, SYT14, SYT7, SYT8, SYTL2, TACC3, TAF12, TAF9, TAGLN3, TARBP1, TBC1D31, TBCD, TBCK, TCAF2, TCEAL3, TCF19, TCF25, TCFL5, TCIRG1, TCN2, TCOF1, TCP11L2, TCTA, TEAD2, TEAD4, TEDC1, TEDC2, TEF, TENM2, TENT5A, TESK2, TEX261, TFB1M, TFPI2, TGFBI, TGFBR2, TGIF2, TGM1, TGM2, THAP2, THAP6, THAP8, THBD, THBS1, THBS2, THEM4, THEMIS2, THNSL2, THOC3, THOC6, THOP1, THRA, THSD4, TICRR, TIMELESS, TIMP2, TINCR, TIPE1, TK1, TLE5, TLNRD1, TLR5, TMBIM4, TMEM116, TMEM125, TMEM132A, TMEM140, TMEM14B, TMEM14C, TMEM165, TMEM183A, TMEM184A, TMEM200A, TMEM200B, TMEM204, TMEM217, TMEM218, TMEM222, TMEM256, TMEM38A, TMEM39B, TMEM45B, TMEM53, TMEM60, TMEM61, TMEM63B, TMEM74B, TMEM81, TMEM86A, TMEM91, TMEM92, TMEM97, TMPO, TMPRSS11D, TMPRSS11F, TMX3, TNFRSF10C, TNFRSF14, TNFRSF21, TNFRSF6B, TNFSF10, TNFSF13, TNFSF4, TNFSF9, TNNI2, TOMM34, TOMM40, TOMM40L, TONSL, TOP2A, TP53INP1, TP53INP2, TP73, TPM2, TPP1, TPPP, TPX2, TRAF1, TRAIP, TRANK1, TRAPPC12, TRDMT1, TREML2, TREX1, TREX2, TRIB2, TRIM14, TRIM17, TRIM47, TRIM59, TRIOBP, TRIP13, TRNAU1AP, TROAP, TRPC1, TRPT1, TRPV3, TSC22D3, TSEN2, TSHZ3, TSPAN4, TSPAN5, TSPAN9, TSPO, TSPYL2, TSPYL5, TSSK3, TST, TTC12, TTC13, TTC21A, TTC9, TTF2, TTK, TTL, TTLL11, TTLL7, TUBA1A, TUBA1B, TUBA1C, TUBB, TUBB4B, TUBB6, TUBG1, TXNDC16, TXNIP, TYMP, TYMS, U2AF1, UACA, UAP1, UAP1L1, UBE2C, UBE2S, UBE2T, UBN2, UBXN4, UCHL1, UCHL3, UCK2, UCKL1, UCN2, UHRF1, ULBP1, ULK1, UNC13C, UNC13D, UNC5B, UNC5CL, UNKL, UPK3BL1, UQCC5, URM1, UROS, USB1, USO1, USP2, USP49, VAMP1, VASN, VAV2, VAV3, VCAN, VGLL1, VGLL3, VIM, VIPR1, VKORC1, VLDLR, VRK1, VSNL1, WDHD1, WDR18, WDR62, WDR76, WDR77, WNT4, WNT5B, WNT7A, WWC3, WWOX, WWTR1, XBP1, XDH, XPC, XPO4, XRCC2, XRCC3, XTBD1, XYLT2, YPEL1, YPEL2, YPEL3, YPEL4, YTHDC2, ZBED1, ZBED6, ZBED8, ZBTB20, ZBTB43, ZC3H12B, ZC3H6, ZDHHC12, ZDHHC16, ZDHHC21, ZFP42, ZGRF1, ZHX3, ZKSCAN3, ZNF100, ZNF107, ZNF165, ZNF185, ZNF208, ZNF251, ZNF280C, ZNF333, ZNF334, ZNF367, ZNF419, ZNF425, ZNF432, ZNF439, ZNF454, ZNF460, ZNF492, ZNF519, ZNF552, ZNF577, ZNF578, ZNF584, ZNF587B, ZNF610, ZNF616, ZNF620, ZNF692, ZNF695, ZNF701, ZNF707, ZNF732, ZNF750, ZNF75A, ZNF773, ZNF789, ZNF836, ZNF841, ZNF844, ZNRF1, ZRANB3, ZSCAN16, ZSCAN18, ZSWIM4, ZWILCH, ZWINT, ZXDA
Column: 41467_2019_12238_MOESM4_ESM.xlsx-Sheet1-Supplementary_Data_1_Global_Gene_Expression_Profiling_Comparing_Control_and_HNRNPKi_Cells_Related_to_Figure_1
Caption: terms such as keratinocyte differentiation, negative regulation of cell proliferation and epidermis development (Fig. **1**)  Supplementary Data 1

Genes (1641): A3GALT2, ABCA4, ABCA7, ABCB6, ABCC3, ABCF3, ABHD1, ABHD12B, ABHD16B, ABI2, ABR, ACAA1, ACAP1, ACD, ACLY, ACP4, ACSF2, ACTB, ACTG1, ACTN1, ACTN4, ACY1, ADAM8, ADAMTSL5, ADAP1, ADARB1, ADAT2, ADCY4, ADGRG3, ADHFE1, ADISSP, ADM5, ADNP, ADRB2, ADRM1, ADSS1, AGAP3, AGBL3, AGBL5, AGRN, AHDC1, AHNAK, AHNAK2, AJM1, AJUBA, AKIRIN2, ALKBH5, ALS2CL, AMD1, AMH, AMIGO3, AMOTL1, AMOTL2, AMT, AMZ1, ANAPC15, ANGPTL6, ANGPTL8, ANKDD1A, ANKRD13D, ANKRD30BL, ANO6, ANO7, ANO9, ANP32A, ANPEP, ANTKMT, ANXA2, AP5Z1, APBB3, APC2, APOE, APP, APRT, AQP3, AREG, ARFGAP2, ARG2, ARHGAP12, ARHGAP22, ARHGAP23, ARHGAP33, ARHGAP4, ARHGAP45, ARHGAP8, ARHGDIA, ARHGEF1, ARHGEF18, ARHGEF2, ARHGEF28, ARL4C, ARL4D, ARL5C, ARL6IP4, ARMC5, ARPC3, ARPC5L, ARSA, ARTN, ASIC3, ASIC4, ASMTL, ATF4, ATG16L1, ATIC, ATN1, ATP2A1, ATP2A2, ATP2C2, ATP5ME, ATP5MF, ATXN7L3, AURKB, AXL, B3GALT4, B3GNT4, B4GALNT4, B4GALT2, B4GALT7, BACE1, BAG3, BAIAP3, BAK1, BAMBI, BAP1, BAZ2A, BCAM, BCAR3, BCL2L12, BCL9L, BCS1L, BEST4, BGLAP, BHLHA15, BICD2, BLCAP, BNC1, BRD2, BRF2, BRICD5, BSCL2, BTBD19, BTBD2, BTF3, BTG2, BZW1, C11orf58, C11orf68, C11orf91, C12orf57, C15orf40, C17orf107, C19orf33, C1R, C1orf116, C1orf122, C1orf56, C22orf23, C2CD4C, C3orf62, C5orf15, C6orf132, C6orf47, C6orf62, C8orf58, C8orf82, C9orf152, CA9, CABP7, CACFD1, CACNB3, CALCOCO1, CALD1, CALHM2, CALM1, CALM3, CAMK1, CAMK2B, CAMK2N1, CAMK2N2, CAMKV, CAPN11, CAPN12, CAPN2, CAPN3, CAPNS1, CARHSP1, CAV1, CAV2, CAVIN1, CAVIN3, CBLC, CBR4, CBX6, CC2D1B, CCAR2, CCDC183, CCDC24, CCDC28B, CCDC80, CCDC85B, CCDC88C, CCDC97, CCN1, CCN2, CCNA2, CCNB2, CCND1, CCND3, CCNI, CCT8, CD101, CD151, CD226, CD37, CD44, CD5, CD68, CD79A, CD82, CDC34, CDC42EP1, CDC42EP2, CDC42SE1, CDCA4, CDH1, CDH24, CDH3, CDHR2, CDK16, CDK18, CDK4, CDK5RAP2, CDKN1A, CDSN, CEBPE, CELF5, CELSR2, CEND1, CENPH, CEP170B, CEP290, CEP68, CERS1, CES2, CETP, CFAP410, CFB, CFD, CFL1, CGB7, CHD4, CHERP, CHMP2A, CHMP6, CHPF, CHRM4, CHRNA2, CHRNB1, CHRNB2, CHRNG, CHST14, CHST15, CHST3, CIC, CIMAP1B, CIMAP2, CIMIP2B, CIMIP4, CIRBP, CISD3, CITED4, CKAP2L, CKB, CKM, CLDN15, CLDN7, CLEC3B, CLIC1, CLK3, CLMB, CLN8, CLPTM1L, CLSTN1, CLSTN3, CLTA, CLTB, CNDP2, CNIH2, CNN2, CNP, COL17A1, COL7A1, COMTD1, COPS6, CORO1B, CORO2A, COX20, COX4I2, COX7A1, COXFA4L2, CPNE1, CPT1B, CPT1C, CPZ, CRABP2, CRELD2, CRK, CRMP1, CSAD, CSE1L, CSF1R, CSF3, CSNK1G2, CSRNP1, CST3, CSTA, CTBP2, CTNNA1, CTNNB1, CTRC, CTRL, CTSA, CTSB, CTSC, CTSZ, CTTN, CUL4A, CWC15, CXCR5, CXXC5, CYB5D1, CYB5D2, CYBA, CYC1, CYCS, CYP2D7, CYTH2, DAP, DBN1, DCAKD, DCDC2B, DCST2, DCTD, DDAH2, DDIT3, DDIT4, DDR2, DDT, DDTL, DDX17, DDX31, DDX49, DDX5, DDX51, DDX6, DDX60, DECR2, DENND4B, DGKA, DHCR24, DHCR7, DHRS1, DHX16, DHX35, DIP2A, DIP2C, DLG4, DLK2, DMAP1, DMPK, DMRTA2, DNAJB12, DNAJB6, DNAJC5, DOCK5, DOK4, DOK7, DPF1, DPP3, DPP9, DRC9, DSN1, DST, DSTN, DTX1, DUS1L, DUSP23, DUSP4, DUSP5, DUSP7, DVL1, DVL2, DYNC2I2, E2F3, EBP, ECH1, EDC4, EEF1AKMT3, EEF2, EFEMP2, EFNA2, EFNB1, EGFL8, EGFR, EHBP1L1, EHD2, EIF1, EIF2S2, EIF4A1, ELAVL1, ELK1, ELL3, ELMO3, ELOB, EMG1, EMP1, EMP3, ENDOG, ENDOU, EPHA2, EPHB4, EPHX1, EPHX3, EPM2AIP1, EPN1, EPS8L1, EPS8L2, ERCC1, ERCC2, ERF, ERICH1, ERO1A, ESPNL, ETV4, EVA1B, EVPL, EXD3, EXPH5, EZR, F2RL3, F3, FAAP20, FABP3, FADD, FADS2, FAM131A, FAM161A, FAM167A, FAM168B, FAM174C, FAM229A, FAM25C, FAM89B, FASTK, FAT1, FBXL18, FBXL19, FBXO22, FBXO46, FEN1, FERMT3, FES, FEZ2, FGF11, FGF22, FGFBP1, FGFR3, FHAD1, FHL2, FIBP, FIZ1, FKBP10, FKBP11, FKBP2, FLII, FLNA, FLNB, FLOT1, FLOT2, FN1, FNDC8, FOLR3, FOSL1, FOXH1, FPGS, FREY1, FRMD6, FSCN1, FSCN2, FST, FSTL3, FTH1, FTL, FUOM, FZD9, G6PC3, GAB2, GABBR1, GADD45A, GADD45B, GADD45GIP1, GAL3ST1, GALE, GALK1, GALNT18, GALP, GAPDH, GARIN5A, GAS2L1, GAS6, GATAD2B, GATD3, GBX1, GDF11, GDF9, GFAP, GGA2, GGCT, GGN, GHRL, GINS2, GJA4, GJB3, GJB4, GJC2, GJD3, GLB1L, GLI1, GLI4, GLIS2, GLRX3, GLUL, GMPR2, GMPS, GNA15, GNAI2, GNAS, GNAT1, GNB2, GNG13, GNRHR, GOLGA6A, GORASP2, GOSR2, GP1BA, GP9, GPBAR1, GPD1, GPR108, GPR132, GPR137, GPR162, GPR25, GPR3, GPR37L1, GPR84, GPS2, GPT, GPX3, GPX4, GRAMD1A, GRAMD2A, GRHPR, GRIN2D, GRIN3B, GRINA, GRN, GSDME, GSK3A, GSTA4, GTF2H4, GTF3A, GTPBP2, H1-0, H1-2, H2AX, H2BC12, H2BC21, H3-3B, HAGHL, HAMP, HAP1, HAS1, HAS3, HAUS4, HBEGF, HCN2, HDAC10, HDAC7, HDGF, HDLBP, HERPUD1, HES3, HEXIM1, HGFAC, HHAT, HIGD1B, HIGD2A, HIP1R, HJURP, HMCES, HMG20B, HMGA2, HMGCR, HMGCS1, HMGN2, HMOX2, HNRNPA2B1, HNRNPAB, HNRNPC, HNRNPDL, HNRNPF, HNRNPUL1, HOMER3, HOOK2, HOXA10, HOXA2, HOXA7, HRAS, HRH3, HS3ST2, HSBP1L1, HSD11B1L, HSD11B2, HSD17B1, HSD17B8, HSF1, HSF4, HSH2D, HSP90AA1, HSPA5, HSPA8, HSPB1, HSPB6, HTRA3, HYI, IER2, IFFO2, IFI27, IFI30, IFIT1, IFIT3, IFIT5, IFITM10, IFITM3, IFRD2, IFT20, IGF2BP2, IGFLR1, IKBKG, IL1A, IL1B, IL20RB, IL21R, IL23A, IL34, IL4I1, IL6ST, IMPDH2, INAFM2, INAVA, INF2, INKA2, INTS11, INTS3, IPO13, IPO9, IQCC, IQCN, IRF1, IRF2BP1, IRF7, IRX4, ISCA2, ISG20, ISG20L2, ISOC2, ISY1, ISYNA1, ITFG2, ITGA3, ITGB1BP1, ITGB1BP2, ITGB4, ITM2C, IVNS1ABP, IZUMO4, JADE2, JAG1, JMJD7, JMJD8, JOSD2, JPH1, JUN, JUNB, JUP, KAT2A, KCNA7, KCNIP3, KCNK7, KCTD11, KCTD17, KDF1, KDM4A, KHDC1, KIAA0040, KIAA0753, KIAA1217, KIAA2013, KIDINS220, KIF17, KIF5B, KLC1, KLC2, KLC3, KLF5, KLF6, KLF7, KLHDC3, KLHDC4, KLHDC9, KLHL11, KMT2D, KPNB1, KRABD2, KRABD5, KRT14, KRT17, KRT5, KRT6A, KRT7, KRT8, KRT80, KRTAP5-7, KRTCAP3, L1CAM, LAGE3, LAMA3, LAMB3, LAMC2, LAMTOR4, LASP1, LCAT, LDB1, LDB3, LDHA, LDLR, LEMD1, LEMD2, LENEP, LENG1, LENG9, LETM1, LGALS1, LGALS2, LGALS3BP, LGALS7, LGR4, LHB, LLGL1, LMF2, LMNA, LMTK3, LOXL4, LRFN4, LRRC24, LRRC4, LRRC43, LRRC59, LRRC73, LRRN4, LSS, LTBP2, LTBP4, LTBR, LY6E, LYL1, LYPLA2, LZTS2, MACROH2A1, MAEA, MAFF, MAGED1, MAMDC4, MAMSTR, MAN2B1, MAP1LC3A, MAP2K3, MAP2K7, MAP3K12, MAP3K6, MAP4, MAP4K2, MAP6D1, MAPK11, MAPK13, MAPK15, MARK2, MARK4, MARVELD1, MASP2, MAT2A, MBD6, MCCD1, MCFD2, MCRIP2, MDFI, MDK, MEAK7, MED15, MEF2B, MELTF, METTL1, METTL22, METTL3, MFAP2, MFAP5, MFN2, MFNG, MFSD2A, MGAT1, MGST1, MICAL1, MICAL2, MICALL1, MICALL2, MIDN, MIOX, MISP, MKNK1, MLF2, MMEL1, MMP14, MMP17, MMP23B, MMP24OS, MOB3A, MOB3B, MOCS2, MOGAT3, MOGS, MOV10, MPG, MPI, MPND, MPV17, MPZL1, MRM1, MROH6, MRPL20, MRPL23, MRPL24, MRPL27, MRPL28, MRPL55, MRPS18A, MRPS23, MRPS24, MSH4, MSMP, MST1, MST1R, MT1HL1, MT2A, MTFP1, MTFR1L, MTHFD2, MTHFD2L, MTMR1, MTNR1A, MTRFR, MTSS2, MUS81, MVP, MX1, MXRA8, MYBBP1A, MYC, MYH9, MYL12A, MYL5, MYL6, MYL9, MYO15A, MYO18A, MYO1G, MYOF, MYOZ3, N4BP1, NAA20, NAB2, NABP1, NACA, NADK, NANS, NAPRT, NAT10, NAT9, NAXE, NCK2, NCKAP5L, NCKIPSD, NDUFA11, NDUFA3, NDUFAF8, NDUFB10, NDUFB7, NECTIN1, NEIL1, NET1, NEU3, NEURL2, NFIC, NFKBIA, NFKBID, NFKBIZ, NFS1, NHP2, NHSL3, NIBAN2, NINJ1, NKAIN1, NKIRAS2, NME3, NME9, NMNAT2, NOB1, NOC2L, NOL3, NOP16, NOP53, NOTCH1, NOXO1, NPAS1, NPB, NPM2, NPM3, NPRL2, NPRL3, NPTX1, NPY4R2, NR1D1, NRBF2, NRG1, NRIP2, NSDHL, NT5C, NT5C3A, NT5E, NTAN1, NTF4, NUAK1, NUAK2, NUCLEOLIN, NUDT14, NUDT16L1, NUDT18, NUMBL, NWD1, OAS2, OBSCN, OBSL1, OR1D5, ORAI2, ORAI3, ORM1, OTUB1, OVGP1, OXA1L, P2RY11, PABPC1L, PABPN1, PABPN1L, PAF1, PAK4, PAM16, PANK2, PANK4, PAQR4, PAQR6, PARD6G, PARP15, PARP9, PARVA, PCBP1, PCBP2, PCBP4, PCDHGC5, PCF11, PCGF3, PCIF1, PCSK9, PDAP1, PDE2A, PDF, PDGFA, PDIA3, PDK1, PDK2, PDLIM2, PDLIM4, PDLIM7, PEDS1, PEF1, PER1, PER3, PERM1, PEX10, PEX6, PFKFB4, PFKP, PFN1, PGAM2, PGAM5, PGBD2, PGBDF, PGLYRP1, PHAF1, PHC2, PHF1, PHF5A, PHLDA1, PHLDA2, PHLDA3, PHOX2A, PHYHD1, PHYKPL, PIGW, PIK3CD, PIK3IP1, PILRA, PIP4P1, PIP5KL1, PKM, PKP3, PLA2G12B, PLA2R1, PLAC8L1, PLAC9, PLAU, PLAUR, PLCB3, PLD4, PLEC, PLEKHB1, PLEKHG2, PLEKHG4, PLEKHG5, PLEKHG6, PLIN3, PLIN4, PLP2, PLSCR3, PLXNA1, PLXNB1, PLXNB2, PMEL, PMEPA1, PML, PMM1, PNKD, PNKP, PODNL1, POFUT4, POLG2, POLL, POLR1E, POLR2A, POLR2L, POLR3H, POMGNT1, PPDPF, PPIA, PPIF, PPIL6, PPL, PPP1R10, PPP1R11, PPP1R13L, PPP1R15A, PPP1R18, PPP1R1C, PPP1R35, PPP1R3E, PPP6R2, PPRC1, PPT1, PRAF2, PRAM1, PRCD, PRKAG1, PRKAR1A, PRKCG, PRKD2, PRMT2IP, PRNP, PROCA1, PROSER3, PRPF31, PRR19, PRR22, PRR35, PRR7, PRRT2, PSD, PSMA7, PSMB10, PSMB3, PSMB4, PSMC2, PSMC3, PSMD12, PSMD13, PSORS1C2, PSPN, PTBP1, PTGER1, PTGER3, PTHLH, PTK6, PTP4A1, PTP4A2, PTPN18, PTPN23, PTPN6, PTPRCAP, PTPRF, PTPRK, PUF60, PXDN, PXN, PYCR3, PYGB, PYGM, PYGO2, PYROXD2, PYURF, R3HDM4, RAB1B, RAB24, RAB25, RAB26, RAB3D, RAB40C, RAB44, RAB8A, RABGEF1, RABL6, RAD23A, RAD54L, RALGDS, RANBP3, RANGAP1, RASL10A, RASL10B, RBCK1, RBM3, RCC1, RCC2, RCE1, RCOR2, RDH11, RDH5, REC8, REEP4, REM2, REX1BD, REXO1, RGL2, RHBDD3, RHBDF2, RHNO1, RHOBTB2, RHOC, RHOF, RHOG, RIN1, RING1, RIPOR1, RIT1, RND3, RNF151, RNF187, RNF208, RNF225, RNF39, RNF44, ROGDI, RPL15, RPL22L1, RPL27A, RPL29, RPL31, RPL32, RPL36, RPL6, RPLP0, RPS10, RPS11, RPS15, RPS18, RPS23, RPS24, RPS28, RPS6KL1, RPS7, RRAS, RRAS2, RRP7A, RSPH6A, RSRP1, RTKN, RTL10, RUNX1, RUSC1, RXFP4, RXRA, S100A10, S100A11, S100A13, S100A14, S100A16, S100A2, S100A3, S100A4, S100A6, S1PR4, SACK1E, SACK1G, SAMD1, SAMD11, SAMD14, SAMM50, SAP25, SARDH, SBF1, SCAMP3, SCD, SCO2, SDC1, SDC4, SDCBP2, SDF2L1, SDR39U1, SEC16A, SELENOM, SELENOS, SEMA3F, SEMA4A, SENP2, SERF2, SERHL2, SERINC2, SERPINB2, SERPINB5, SERPINB8, SERPINE1, SERPINE2, SESN2, SETD1A, SETD1B, SF3A3, SF3B6, SFN, SFPQ, SFT2D1, SFXN5, SH2D3A, SH2D5, SH3BGRL3, SH3BP1, SH3GLB1, SH3GLB2, SHANK3, SHC1, SHF, SHFL, SHISA8, SIGIRR, SIGMAR1, SIRPA, SIRT4, SIRT6, SIX5, SLC15A3, SLC17A7, SLC19A1, SLC1A5, SLC25A1, SLC25A10, SLC25A11, SLC25A42, SLC25A6, SLC26A1, SLC27A3, SLC27A5, SLC29A4, SLC2A4RG, SLC2A6, SLC30A10, SLC30A3, SLC31A2, SLC35A2, SLC35B1, SLC35C1, SLC35H1, SLC38A1, SLC38A2, SLC38A5, SLC38A7, SLC39A10, SLC39A13, SLC39A5, SLC3A2, SLC45A1, SLC48A1, SLC4A11, SLC4A3, SLC50A1, SLC52A1, SLC5A2, SLC66A1, SLC68A1, SLC6A8, SLC71A1, SLC75A1, SLC7A1, SLC7A5, SLC9A1, SLFN5, SLFNL1, SLURP1, SMAD3, SMAD7, SMARCA4, SMARCD2, SMIM24, SMIM29, SMIM32, SMIM5, SMTN, SNAI2, SNAP47, SNAPC4, SNAPIN, SNF8, SNX22, SNX6, SON, SOX12, SOX15, SOX9, SPACDR, SPAG4, SPAG7, SPATA20, SPATA21, SPATA2L, SPATA31G1, SPATA32, SPATA33, SPC24, SPEM1, SPHK2, SPIB, SPOUT1, SPSB2, SPSB3, SQLE, SQSTM1, SRA1, SREBF1, SRP72, SRPK3, SRRM5, SRSF3, SRSF6, SRXN1, SSC5D, SSH1, SSR1, SSR3, ST3GAL3, ST3GAL6, ST6GALNAC2, STAT1, STC2, STH, STOM, SULF2, SUMO3, SUN2, SURF1, SURF2, SYDE1, SYF2, SYNE4, SYT2, SYTL1, TAF10, TAF8, TAGLN, TAGLN2, TALDO1, TANGO6, TAPBP, TAS1R3, TAS2R3, TAX1BP3, TBC1D10A, TBC1D2, TBC1D25, TBK1, TBKBP1, TCAF1, TCAP, TCF7, TCIRG1, TEAD3, TEDC2, TEKTIP1, TENT5B, TES, TEX35, TFAP2A, TFAP2E, TFE3, TFPT, TGFBR2, TGFBR3L, TGIF1, THBS1, THBS2, THBS3, THOC6, THTPA, TIAL1, TICAM1, TIMM13, TIMM8B, TIMP3, TINAGL1, TINF2, TIPE1, TKT, TLCD1, TLCD2, TLE2, TLE5, TM7SF2, TMC4, TMC6, TMED1, TMEM101, TMEM120A, TMEM184B, TMEM190, TMEM200B, TMEM208, TMEM240, TMEM268, TMEM269, TMEM39B, TMEM40, TMEM43, TMEM63B, TMEM74B, TMEM80, TMEM88, TMSB10, TMSB4X, TMUB2, TNFAIP1, TNFRSF10D, TNFRSF12A, TNFRSF13C, TNFRSF1A, TNFRSF4, TNFRSF6B, TNFSF9, TNK1, TNNT2, TNS2, TNS4, TOB2, TOP3B, TOR3A, TP53AIP1, TP53BP2, TP53I11, TP53I13, TP53INP2, TPM1, TPM4, TPPP, TRAF4, TRAPPC14, TRAPPC3, TREX1, TRIB1, TRIB3, TRIM15, TRIM17, TRIM29, TRIM3, TRIM32, TRIM8, TRIP10, TRIP6, TRMT61A, TRNAU1AP, TRNP1, TRPM4, TSKU, TSLIG3C, TSPAN3, TSPAN4, TSPO, TSSC4, TSSK6, TTC39C, TTLL10, TTLL3, TTYH1, TUBA1B, TUBA1C, TUBB, TUBB4B, TUBB6, TULP1, TUT1, TYK2, TYMP, U2AF1, UBALD1, UBALD2, UBC, UBE2K, UBP1, UBTF, UCKL1, UCN2, UHRF2, UPP1, UQCC6, UQCR11, UQCRHL, URM1, USF2, USP10, USP22, VASP, VAT1, VCP, VEGFA, VEGFC, VEZF1, VGF, VILL, VMA22, VPS37B, VPS4A, VTN, WARS1, WASF2, WBP1, WDFY1, WDR1, WDR24, WDR27, WDR38, WDR4, WDR54, WDR55, WDR83, WNK4, WNT4, WNT7A, WSB1, XRCC3, XRRA1, YBEY, YBX1, YDJC, YIF1B, YIPF2, YJEFN3, YKT6, YPEL4, YRDC, YWHAE, YWHAZ, ZACN, ZBED11, ZBED5, ZBP1, ZBTB12, ZBTB34, ZBTB7A, ZC3H15, ZC3H4, ZDHHC16, ZDHHC24, ZFP36, ZFP36L1, ZFP36L2, ZFYVE21, ZGPAT, ZIC3, ZMIZ2, ZNF195, ZNF212, ZNF217, ZNF219, ZNF229, ZNF276, ZNF34, ZNF385A, ZNF446, ZNF480, ZNF496, ZNF513, ZNF524, ZNF526, ZNF544, ZNF574, ZNF579, ZNF580, ZNF598, ZNF629, ZNF687, ZNF692, ZNF703, ZNF736, ZNF768, ZNF784, ZNF790, ZNF888, ZP1, ZRANB1
Column: 41467_2019_12238_MOESM6_ESM.xlsx-3a-Unnamed_6
Caption: HNRNPK ChIP-Seq data. RNA Pol II bound to 9485 peaks which mapped back to **3**  Supplementary Data 3

Paper: PMC6744489 (part 2 of 2)
